Paper: PMC8362979
Gene lists read by software from the paper's tables and supplementary files (Rummagene). Names were converted to human gene symbols, whatever the organism studied; row order is not kept.

Column: pone.0255968.s001.xlsx-Sheet_4-Nik-Zainal_et_al_2016
Caption: details are provided in **S1 Dataset**  Unprocessed data.Sheet 1: Animal and tumor development data used for Fig 1 and Tables 3–5. Sheet 2: Tumor location and tumor type data in Table 2 and age at first tumor detection data used for Table 3. Sheet 3: Quantitative PCR data used for Fig 4. Sheet 4: Copy-number aberration data used for Table 6. Sheet 5: Previous expression microarray data mentioned in Discussion.(XLSX)  Click here for additional data file
Genes (88): AKT1 AKT2 APC ARID1A ARID1B ASXL1 ATM ATR ATRX AXIN1 BCOR BRAF BRCA1 BRCA2 BUB1B CASP8 CBFB CBLB CCND1 CCND3 CCNE1 CDH1 CDK6 CDKN1B CDKN2A CDKN2B CIC CNOT3 CREBBP CTCF CUX1 DNMT3A EGFR ERBB2 ERBB3 ERCC4 ESR1 FGFR1 FGFR2 FOXA1 FOXP1 GATA3 GNAS HRAS IGF1R KDM6A KRAS MAP2K4 MAP3K1 MDM2 MED23 MEN1 MLH1 MSH2 MYC NCOR1 NF1 NF2 NOTCH1 NOTCH2 NRAS PALB2 PBRM1 PDGFRA PHF6 PIK3CA PIK3R1 PMS2 PRDM1 PREX2 PTEN RB1 RHOA RUNX1 SETD2 SF3B1 SMAD4 SMARCA4 SPEN STAG2 STK11 TBX3 TET2 TP53 USP9X XBP1 ZFP36L1 ZNF703
